Source: Rummagene, which extracts columns of genes from supplementary tables. Genes are given as human symbols even where the study used another organism, and not in the table's order.

Genes (44): ACVR2B, ADAMTSL3, BAG6, CACNA1S, CASQ1, CCDC141, CD79B, COBLL1, CPS1, DLG1, DNAH10, GON4L, HOXC6, INSR, JUND, MAFF, MAP1LC3A, MSTN, MTMR11, MTMR3, MYPN, OLFM2, PAM, PEPD, PITX1, PJA1, PLPP5, PLXND1, PPARG, PRKAG3, PTCH1, RIN3, RSPO3, SEMA3D, SLC44A4, SLFNL1, SPEG, SYN2, TP53, TRIM13, TRPS1, TSPAN9, VCAN, XRCC6
Column: 41467_2026_77766_MOESM3_ESM.xlsx-SD3-Unnamed_5; 41467_2026_77766_MOESM3_ESM.xlsx-SD6-Unnamed_5; 41467_2026_77766_MOESM6_ESM.xlsx-Supplementary_Figure_9-Unnamed_5

Genes (15): BAG6, CACNA1S, CASQ1, CCDC92, CPS1, HMGA1, HOXC6, MSTN, MTMR11, PAM, PITX1, PLXND1, PPARG, RIN3, VCAN
Column: 41467_2026_77766_MOESM3_ESM.xlsx-SD3-Unnamed_14

Genes (12): BAG6, CCDC92, EBPL, EXOG, FGFR1, MAFF, PLXND1, PPARG, SPEG, TP53, TRPS1, VCAN
Column: 41467_2026_77766_MOESM3_ESM.xlsx-SD3-Unnamed_32

Genes (21): BAG6, CDK8, CENPW, DDHD2, EXOG, HSPA1B, IQCN, IRS1, MAFF, MYPN, PITX1, PTCH1, RSPO3, SCMH1, SPEG, TIMP4, TP53, TRPS1, VCAN, WNT6, ZNF664
Column: 41467_2026_77766_MOESM3_ESM.xlsx-SD3-Unnamed_42

Genes (620): ABCA6, ABCB1, ABCC8, ABCC9, ABCF3, ABHD17C, ABO, ABR, ACAN, ACVRL1, ADAM12, ADAM17, ADAMTS10, ADAMTS14, ADAMTS19, ADAMTS3, ADAMTSL1, ADAMTSL3, ADAMTSL4, ADCY3, ADCY4, ADCY9, ADGRD1, ADGRG6, ADGRL4, ADGRV1, AKAP9, AMPD3, AMZ1, ANAPC10, ANK3, ANKFN1, ANO1, ANTXR1, AOC1, AOPEP, AP2A1, APC, ARHGAP15, ARHGAP17, ARHGAP21, ARHGAP24, ARHGAP26, ARHGAP42, ARHGEF12, ARHGEF40, ARID5B, ARL15, ARVCF, ASAP1, ASPSCR1, ASTN2, ASXL2, ATAD5, ATG13, ATP2B4, ATP5MC2, AUTS2, AXIN1, B3GAT3, B4GALNT3, BAHCC1, BAMBI, BBC3, BCKDHB, BCL6, BICD2, BIN1, BMP6, BNC2, BOK, BRD10, BRICD5, CAB39L, CABLES1, CACNA1C, CACNA1D, CACNA1S, CACNA2D2, CALCOCO2, CAMKMT, CAMTA1, CAPZB, CAST, CASZ1, CCBE1, CCDC146, CCDC171, CCDC192, CCDC3, CCDC62, CCDC91, CCN1, CCND2, CCND3, CDC16, CDCA2, CDK6, CDKAL1, CDKN1B, CELF6, CELSR2, CEP120, CEP192, CETP, CFAP299, CFAP61, CFLAR, CHD6, CHD8, CHGA, CHSY1, CIAO3, CMIP, CMKLR2, CMSS1, CNBD2, CNOT4, CNTNAP5, COBLL1, COL15A1, COL1A2, COL24A1, COL27A1, COL4A2, COL5A2, COL6A2, COL9A2, COLEC11, COMMD6, COP1, COX7A2L, CPS1, CPXM2, CPZ, CRADD, CREB5, CREBRF, CRISPLD2, CSGALNACT1, CTRB2, CUL3, CUL7, CXXC5, CYBRD1, CYP20A1, CYP2C19, CYP2U1, DAAM2, DAB2, DAB2IP, DBF4B, DCST2, DCTN3, DDX23, DENND2A, DGKD, DGKH, DIPK1A, DIPK1B, DIS3L2, DLC1, DLG1, DLK1, DLST, DNAAF10, DNAAF9, DNAH10, DNAH12, DNAJB4, DNAJC13, DNAJC27, DNM3, DNMT1, DNMT3A, DNMT3B, DOCK9, DOT1L, DPF3, DRAM1, DST, DTL, DYM, DYSF, E2F7, E4F1, ECE1, EDNRB, EFEMP1, EIF2AK3, ELP1, EML1, ENPP2, EPAS1, EPB41L2, ERG, ERGIC2, ESR1, ETV6, EVA1B, EVC, EXOC6B, EXOG, EYA4, FADS1, FAF1, FAM120AOS, FAM193B, FBXO11, FBXW11, FES, FGF18, FGFR4, FGFRL1, FHIP1A, FHL2, FKBP10, FKBP7, FLT1, FNBP4, FNDC3B, FOXK2, FOXN2, FOXO3, FRMD5, FTO, FUBP3, GABPB2, GALR1, GATAD2A, GCKR, GCN1, GDF5, GFRA3, GH1, GHR, GHSR, GID8, GIGYF2, GIP, GJB7, GLCCI1, GLI2, GLI3, GLIS3, GLS, GNA12, GNAS, GRB10, GREB1L, GRK5, GRM4, GUCY1A1, H1-10, HABP4, HAPLN3, HDAC9, HEATR3, HEMK1, HERC4, HEXIM1, HEY2, HGFAC, HHIP, HLA-B, HLA-DMA, HLA-DRB1, HMG20B, HMGA1, HMGA2, HNRNPM, HORMAD2, HOXC5, HOXD11, HPN, HSPA2, ICE1, ID4, IGF1R, IGF2BP3, IL11, IL16, IL17RC, INO80, INO80B, INS-IGF2, INSR, INTS7, IP6K3, IRS1, ITGB6, ITSN2, JAG1, JAK1, JARID2, JAZF1, JDP2, JPH2, JUND, KBTBD2, KCNE4, KCNIP4, KCNJ12, KCNJ15, KCNJ2, KCNK5, KCNMB4, KCNQ1, KDM2A, KHNYN, KIAA1614, KIZ, KLF7, KLHL21, KLHL29, KMT5A, KY, L3MBTL3, LAMA2, LAMC1, LCORL, LILRB5, LIN28A, LMF1, LMNA, LMOD1, LMTK1, LMX1B, LOXL2, LRMDA, LRP1, LRRC71, LTBP1, LTBP4, LTO1, LUZP1, MAFK, MANBAL, MAP2K6, MAP2K7, MAP3K3, MAPKBP1, MAPT, MASP2, MAX, MBNL1, MDM4, MECOM, MEGF10, MERTK, METTL8, MFAP2, MGAT3, MGRN1, MIER1, MLXIP, MMP14, MMP16, MMP24, MMRN1, MNT, MOBP, MPDZ, MPPED2, MSRB3, MTMR2, MVB12B, MYEOV, MYLK4, MYMK, MYO1C, MYO9B, MYPN, NBPF9, NCOR2, NCR3, NDST1, NEDD4, NEO1, NEURL4, NF1, NFATC1, NFATC4, NFIC, NFKBIA, NHEJ1, NIBAN1, NOS3, NOSTRIN, NPR3, NRDC, NTAN1, NTN1, NUCKS1, NUCLEOLIN, NUDT6, NUTM2F, OLFM2, OR2H2, OR8H2, PABPN1, PAM, PAPPA, PAPPA2, PARD3, PARP12, PASK, PCBP1, PCED1B, PCGF3, PCGF5, PCNX4, PDCD11, PDE10A, PDE11A, PDE1A, PDE3A, PDGFC, PDLIM4, PECAM1, PEPD, PHC2, PHC3, PHF21A, PHF5A, PIK3R1, PIP4K2B, PITPNM2, PITX1, PKD1, PKN2, PLA2G3, PLA2G6, PLAG1, PLEKHA1, PLIN4, PLVAP, PML, PNKD, POLA2, PPARD, PPARG, PPIF, PPL, PPM1J, PRICKLE1, PRIM1, PRKCE, PRKG1, PRLR, PRTFDC1, PSKH1, PSMD2, PTCH1, PTK2, PTP4A2, PTPN1, PTPN14, PTPRU, PUM2, PXMP4, PYGO1, QSOX2, RAB22A, RALGPS1, RBL2, RBPJ, RECQL5, RERE, REST, RFC1, RIC8B, RIN3, RNF123, RNF144B, RPL23A, RPN2, RREB1, RRP15, RSPO3, RUNX1, RYR1, SATB2, SBF2, SCAPER, SCARF2, SCMH1, SCUBE1, SDCCAG8, SEC23IP, SEPTIN14, SERPINA1, SF3A3, SFRP1, SH2B3, SH3GL1, SHOX2, SIM2, SKI, SKP2, SLC16A9, SLC1A5, SLC20A2, SLC22A3, SLC26A8, SLC27A6, SLC30A1, SLC38A1, SLC38A2, SLC39A5, SLC43A2, SLC44A2, SLC4A1, SLC7A1, SLC8A1, SLIT3, SMAD3, SMAD6, SMCO3, SMOC1, SMOX, SNRPC, SNU13, SNUPN, SNX11, SNX13, SOAT2, SORT1, SOX5, SP3, SPAAR, SPATA17, SPC24, SPG7, SPRED2, SPSB3, SSH2, STC2, STRN, STX10, SUPT3H, SUSD5, SYNE1, SYT17, TACC3, TANC2, TASOR, TBCA, TBL2, TBX3, TEAD3, TECPR2, TENT5A, TESC, TET1, TET2, TGFB2, TGFBR3, TGIF2-RAB5IF, THRB, TIAM2, TIPE3, TLCD3B, TLE1, TLK2, TLN2, TMEM171, TMEM204, TMIGD1, TNC, TNNT3, TOP2A, TP53, TPSAB1, TRIP11, TRPS1, TSPAN9, TSR1, TTC27, TTC7A, TTLL5, TULP4, UBE2I, UBR1, UHRF1, USP10, USP53, USP7, UVSSA, VAMP5, VCAN, VGLL4, VMP1, VSIG10L2, WASHC3, WNT4, WNT7B, WNT9A, WSCD2, WWC2, WWP2, XKR7, XPO4, ZBTB2, ZBTB26, ZBTB38, ZBTB4, ZFAT, ZFHX4, ZHX2, ZNF165, ZNF420, ZNF438, ZNF469, ZNF576, ZNF608, ZNF628, ZNF800, ZNF827, ZSWIM6
Column: 41467_2026_77766_MOESM3_ESM.xlsx-SD7-Unnamed_5

Genes (514): ABCA6, ABCB1, ABCC8, ABCC9, ABCF3, ABHD17C, ABO, ABR, ACAN, ACO2, ADAM12, ADAMTS10, ADAMTS19, ADAMTS3, ADAMTSL1, ADAMTSL3, ADCY3, ADCY4, ADCY9, ADGRD1, ADGRG6, ADGRL4, AMPD3, AMZ1, ANAPC10, ANK3, ANKFN1, ANO1, ANTXR1, AOC1, AOPEP, APC, ARHGAP15, ARHGAP17, ARHGAP21, ARHGAP24, ARHGAP26, ARHGAP42, ARHGEF12, ARID3C, ARID5B, ARL15, ARVCF, ASAP1, ASXL2, ATAD5, ATG13, ATP2B4, AUTS2, AXIN1, AXIN2, B3GAT3, B4GALNT3, BAHCC1, BBC3, BCKDHB, BCL6, BICD2, BIN1, BMP6, BNC2, BRD10, CAB39L, CABLES1, CACNA1C, CACNA1D, CACNA1S, CACNA2D2, CALCOCO2, CAMKMT, CAMTA1, CAPZB, CAST, CASZ1, CCBE1, CCDC146, CCDC171, CCDC192, CCDC3, CCDC62, CCDC91, CCN1, CCND3, CD79B, CDCA2, CDK6, CDKN1B, CELF6, CELSR2, CEP120, CEP192, CETP, CFAP251, CFAP299, CFAP61, CHD6, CHD8, CMIP, CNBD2, CNOT4, CNTNAP5, COBLL1, COL15A1, COL24A1, COL27A1, COL4A2, COL5A2, COL6A2, COL9A2, COP1, COX7A2L, CPS1, CPXM2, CRADD, CREB5, CREBRF, CRISPLD2, CSGALNACT1, CTRB2, CUL3, CXXC5, CYFIP2, CYP20A1, CYP2C19, DAAM2, DAB2, DAB2IP, DBF4B, DCST2, DDX23, DENND2A, DGKD, DGKH, DHX8, DIDO1, DIPK1A, DIS3L2, DLC1, DLG1, DLK1, DLST, DNAAF10, DNAAF9, DNAH12, DNAJC13, DNAJC27, DNMT1, DNMT3A, DNMT3B, DOCK9, DOT1L, DPF3, DRAM1, DST, DTL, DYM, E2F7, E4F1, ECE1, EDNRB, EFEMP1, EIF2AK3, ELP1, EML1, ENPP2, EPAS1, EPB41L2, ERG, ERGIC2, ESR1, ETV6, EXOC6B, EXOG, EYA4, FAF1, FAM120AOS, FAM193B, FBXO11, FGF18, FGFRL1, FHIP1A, FHL2, FIP1L1, FKBP10, FKBP7, FLT1, FNDC3B, FOXK2, FOXN2, FOXO3, FRMD5, FTO, FUBP3, FURIN, GABPB2, GALR1, GATAD2A, GCKR, GCN1, GDF5, GFRA3, GHR, GHSR, GIGYF2, GIP, GLCCI1, GLI2, GLI3, GLIS3, GLS, GMPPB, GNA12, GNAS, GRB10, GREB1L, GRK5, GUCY1A1, HABP4, HAPLN3, HDAC9, HDGFL2, HEATR3, HEMK1, HERC4, HLA-B, HLA-DMA, HLA-DRB1, HMG20B, HMGA1, HMGA2, HNRNPM, HORMAD2, HOXD11, HSPA2, ICE1, ID4, IER2, IGF1R, IGFBP6, IL11, IL16, INO80, INSR, INTS7, IP6K3, IRGQ, IRS1, ITPK1, ITSN2, JAG1, JAK1, JARID2, JAZF1, JDP2, JPH2, KBTBD2, KCNE4, KCNJ15, KCNJ2, KCNK5, KCNMB4, KCNQ1, KDM2A, KIAA1614, KIZ, KLF7, KLHL21, KLHL29, KMT5A, L3MBTL3, LAMA2, LAMC1, LCORL, LILRB5, LIN28A, LMF1, LMOD1, LMTK1, LOXL2, LRMDA, LRP1, LRRC71, LTBP1, LTBP4, LTO1, LUZP1, MANBAL, MAP2K6, MAP2K7, MAPKBP1, MAPT, MAX, MBNL1, MDM4, MECOM, MERTK, METTL16, METTL8, MFAP2, MGAT3, MGRN1, MIER1, MLST8, MMP16, MMP24OS, MMRN1, MOBP, MPDZ, MPPED2, MSRB3, MVB12B, MYEOV, MYLK4, MYMK, MYO1C, MYO9B, MYPN, NBPF8, NCOR2, NDRG2, NDST1, NEDD4, NEO1, NEURL4, NFATC1, NFATC4, NFE2L2, NFIC, NFKBIA, NHEJ1, NIBAN1, NOS3, NPR3, NRDC, NTN1, NUCKS1, NUCLEOLIN, OLFM2, OR8H2, PALS2, PAM, PAPPA, PAPPA2, PARD3, PARP12, PASK, PCED1B, PCGF5, PCNX4, PDCD11, PDE10A, PDE11A, PDE1A, PDE3A, PDGFC, PECAM1, PEPD, PHC2, PHC3, PHF21A, PIK3R1, PIP4K2B, PITPNM2, PKD1, PKN2, PLA2G6, PLAG1, PML, PNKD, POLA2, POLR2A, PPARD, PPARG, PPL, PPM1J, PRICKLE1, PRKCE, PRKG1, PRLR, PRTFDC1, PSKH1, PSMD2, PTCH1, PTK2, PTP4A2, PTPN1, PTPRU, PUM2, PXMP4, PYGO1, QSOX2, RAB22A, RAB34, RALGPS1, RAPGEF6, RARB, RBL2, RECQL5, RERE, REST, RIC8B, RIN3, RNF144B, RREB1, RRP15, RSPO3, RUNX1, RYR1, SBF2, SCAPER, SCMH1, SCUBE1, SDCCAG8, SEC16A, SEC23IP, SEPTIN14, SERPINA1, SFRP1, SH3GL1, SHOX2, SKI, SKP2, SLC16A9, SLC1A5, SLC20A2, SLC22A3, SLC26A8, SLC27A6, SLC38A1, SLC38A2, SLC39A5, SLC43A2, SLC44A2, SLC4A1, SLC7A1, SLIT3, SMAD3, SMAD6, SMOC1, SMOX, SNRPC, SNU13, SNX11, SNX13, SORT1, SOX5, SPAAR, SPATA17, SPC24, SPG7, SPRED2, SSH2, STC2, STRN, SUPT3H, SYNE1, SYT17, TANC2, TASOR, TBCA, TBL2, TBX3, TEAD3, TECPR2, TESC, TET1, TET2, TGFB2, TGFBR3, THRB, TIAM2, TLCD3B, TLE1, TLK2, TLN2, TNNT3, TP53, TRIOBP, TRIP11, TRPS1, TSPAN9, TSR1, TULP4, UBE2I, UBR1, UHRF1, USP10, USP53, USP7, UVSSA, VAMP5, VCAN, VGLL4, VMP1, VSIG10L2, WASHC3, WNT7B, WSCD2, WWC2, WWP2, XKR7, XPO4, ZBTB2, ZBTB38, ZBTB4, ZFAT, ZFHX4, ZHX2, ZNF420, ZNF438, ZNF548, ZNF608, ZNF628, ZNF800
Column: 41467_2026_77766_MOESM3_ESM.xlsx-SD7-Unnamed_6

Genes (159): ACBD4, ADAM17, ADAMTS3, AKR1A1, ANKFN1, ASPSCR1, ATP5MC2, B3GNT7, BDNF, BIRC6, BLMH, BMP2, BRD3, C10orf71, C14orf39, CCN3, CDC16, CDK11A, CDK8, CDKN1B, CELF4, CENPF, CENPW, CHCHD7, CLASP2, CLDN14, CLSPN, CNOT4, COL2A1, COL6A3, COX7A1, CRIPT, CYBRD1, DACT2, DPP9, DSPP, DYSF, EP400, EPPK1, FADD, FAM177B, FCHO2, FGF18, FGFR4, FOLH1, FST, FZD2, GH1, GHR, GORASP2, GRM4, GTPBP3, H2BC6, HGFAC, HLA-DRB1, HMGA2, HMGCLL1, IGF1, IGF2BP2, IGF2BP3, IGFBP3, IL17RC, INO80, ISG20, ITGB6, ITIH3, KCNH2, KCNJ2, KCNU1, KIF1A, KLHL25, KMT5B, KY, LDB1, LEKR1, LMNA, LPAR1, LRRK1, MAIP1, MAP2K3, MC3R, METTL15, MLXIP, MRPL52, MSTO1, MVK, NCR3, NEURL1B, NF1, NIPAL2, NOG, NPR3, NYAP2, OTUD4, PABPC4, PALD1, PCTP, PI15, PIEZO1, PIK3R1, PLA2G3, PLEKHA5, PPARGC1A, PPIF, PPP6R3, PRKG2, PRSS38, PTCD2, PTCH1, PTPN9, REPS1, RGMB, RPN2, RPS7, RRP36, RTKN, SF3A3, SFRP4, SHPRH, SLC30A1, SLC49A3, SMAD7, SMIM23, SMOC2, SMURF2, SOCS2, SP3, SPCS3, SPRYD7, SPTY2D1, STC2, STK39, SUSD5, SYT4, TACC3, TBC1D4, TBX4, TENT5A, TGFB2, TIGD2, TMEM41B, TOP2A, TPSAB1, TSC22D2, TSPAN9, UBE4B, VEGFC, WNT4, WNT9B, XKR4, YWHAQ, ZBTB26, ZCCHC24, ZFAT, ZNF346, ZNF469, ZNF559-ZNF177, ZNF638, ZNF827
Column: 41467_2026_77766_MOESM3_ESM.xlsx-SD7-Unnamed_7

Genes (144): ABRACL, ACAN, ADAM28, ADAMTS14, ADO, AEBP2, AGO4, AGXT, ANKFN1, APOLD1, BAMBI, BMP5, BMP6, C11orf24, C17orf67, C2CD4B, CACUL1, CALCOCO1, CCDC152, CD79B, CDKAL1, CDKN3, CDT1, CENPX, CFLAR, CHSY1, COL1A2, COLEC11, COMMD6, CRADD, CRELD1, CRISPLD1, CRYBA1, CTIF, CTSV, DHX15, DISP1, DLG5, DMP1, DOK7, DRGX, DUSP1, DYSF, EBF1, ENPP2, EXOSC9, FAM124B, FBXL2, FBXW11, FGFR3, FGFR4, FOXK1, FST, GAL, GHRH, GLI2, GRM1, H4C4, HEXIM1, HEYL, HLA-B, HLA-DQA1, HMGA1, INO80B, IPO7, IPO8, ITIH4, KCNJ12, KIF1B, LOC124906010, LRRC43, MARVELD3, MED9, MEGF10, MGMT, MIMS2, MKX, MLPH, MMP14, NACA2, NASP, NDUFS4, NOS3, NPPC, NSD1, NUP205, PCGF3, PCSK1, PLEC, PLEKHA1, PLVAP, PPA2, PPFIA1, PPP2R2A, PPRC1, RAB11FIP4, RABGAP1, RNLS, RPS20, RSPO3, RYBP, SCARF2, SDR16C5, SEMA4A, SENP1, SERP1, SIM2, SLC38A9, SMIM23, SMOC2, SNRPC, SNUPN, SPATS2L, SPMIP3, STARD3NL, STK3, TBX15, TBX18, TBX4, TENT5A, TLK1, TMEM171, TMEM18, TMEM68, TMIGD1, TPSD1, TRA2B, TRMT10C, TTC27, USP14, VCL, VGLL2, WASF3, WNT5A, WNT7A, WNT9A, YWHAQ, YY1AP1, ZCCHC24, ZFPM1, ZNF266, ZNF469, ZNF565, ZRANB1
Column: 41467_2026_77766_MOESM3_ESM.xlsx-SD7-Unnamed_8

Genes (513): ABCA6, ABCB1, ABCC8, ABCC9, ABCF3, ABHD17C, ABO, ABR, ACAN, ACO2, ADAM12, ADAMTS10, ADAMTS19, ADAMTS3, ADAMTSL1, ADAMTSL3, ADCY3, ADCY4, ADCY9, ADGRD1, ADGRG6, ADGRL4, AMPD3, AMZ1, ANAPC10, ANK3, ANKFN1, ANO1, ANTXR1, AOC1, AOPEP, APC, ARHGAP15, ARHGAP17, ARHGAP21, ARHGAP24, ARHGAP26, ARHGAP42, ARHGEF12, ARID3C, ARID5B, ARL15, ARVCF, ASAP1, ASXL2, ATAD5, ATG13, ATP2B4, AUTS2, AXIN1, AXIN2, B3GAT3, B4GALNT3, BAHCC1, BBC3, BCKDHB, BCL6, BICD2, BIN1, BMP6, BNC2, BRD10, CAB39L, CABLES1, CACNA1C, CACNA1D, CACNA1S, CACNA2D2, CALCOCO2, CAMKMT, CAMTA1, CAPZB, CASZ1, CCBE1, CCDC146, CCDC171, CCDC192, CCDC3, CCDC62, CCDC91, CCN1, CCND3, CD79B, CDCA2, CDK6, CDKN1B, CELF6, CELSR2, CEP120, CEP192, CETP, CFAP251, CFAP299, CFAP61, CHD6, CHD8, CMIP, CNBD2, CNOT4, CNTNAP5, COBLL1, COL15A1, COL24A1, COL27A1, COL4A2, COL5A2, COL6A2, COL9A2, COP1, COX7A2L, CPS1, CPXM2, CRADD, CREB5, CREBRF, CRISPLD2, CSGALNACT1, CTRB2, CUL3, CXXC5, CYFIP2, CYP20A1, CYP2C19, DAAM2, DAB2, DAB2IP, DBF4B, DCST2, DDX23, DENND2A, DGKD, DGKH, DHX8, DIDO1, DIPK1A, DIS3L2, DLC1, DLG1, DLK1, DLST, DNAAF10, DNAAF9, DNAH12, DNAJC13, DNAJC27, DNMT1, DNMT3A, DNMT3B, DOCK9, DOT1L, DPF3, DRAM1, DST, DTL, DYM, E2F7, E4F1, ECE1, EDNRB, EFEMP1, EIF2AK3, ELP1, EML1, ENPP2, EPAS1, EPB41L2, ERG, ERGIC2, ESR1, ETV6, EXOC6B, EXOG, EYA4, FAF1, FAM120AOS, FAM193B, FBXO11, FGF18, FGFRL1, FHIP1A, FHL2, FIP1L1, FKBP10, FKBP7, FLT1, FNDC3B, FOXK2, FOXN2, FOXO3, FRMD5, FTO, FUBP3, FURIN, GABPB2, GALR1, GATAD2A, GCKR, GCN1, GDF5, GFRA3, GHR, GHSR, GIGYF2, GIP, GLCCI1, GLI2, GLI3, GLIS3, GLS, GMPPB, GNA12, GNAS, GRB10, GREB1L, GRK5, GUCY1A1, HABP4, HAPLN3, HDAC9, HDGFL2, HEATR3, HEMK1, HERC4, HLA-B, HLA-DMA, HLA-DRB1, HMG20B, HMGA1, HMGA2, HNRNPM, HORMAD2, HOXD11, HSPA2, ICE1, ID4, IER2, IGF1R, IGFBP6, IL11, IL16, INO80, INSR, INTS7, IP6K3, IRGQ, IRS1, ITPK1, ITSN2, JAG1, JAK1, JARID2, JAZF1, JDP2, JPH2, KBTBD2, KCNE4, KCNJ15, KCNJ2, KCNK5, KCNMB4, KCNQ1, KDM2A, KIAA1614, KIZ, KLF7, KLHL21, KLHL29, KMT5A, L3MBTL3, LAMA2, LAMC1, LCORL, LILRB5, LIN28A, LMF1, LMOD1, LMTK1, LOXL2, LRMDA, LRP1, LRRC71, LTBP1, LTBP4, LTO1, LUZP1, MANBAL, MAP2K6, MAP2K7, MAPKBP1, MAPT, MAX, MBNL1, MDM4, MECOM, MERTK, METTL16, METTL8, MFAP2, MGAT3, MGRN1, MIER1, MLST8, MMP16, MMP24OS, MMRN1, MOBP, MPDZ, MPPED2, MSRB3, MVB12B, MYEOV, MYLK4, MYMK, MYO1C, MYO9B, MYPN, NBPF8, NCOR2, NDRG2, NDST1, NEDD4, NEO1, NEURL4, NFATC1, NFATC4, NFE2L2, NFIC, NFKBIA, NHEJ1, NIBAN1, NOS3, NPR3, NRDC, NTN1, NUCKS1, NUCLEOLIN, OLFM2, OR8H2, PALS2, PAM, PAPPA, PAPPA2, PARD3, PARP12, PASK, PCED1B, PCGF5, PCNX4, PDCD11, PDE10A, PDE11A, PDE1A, PDE3A, PDGFC, PECAM1, PEPD, PHC2, PHC3, PHF21A, PIK3R1, PIP4K2B, PITPNM2, PKD1, PKN2, PLA2G6, PLAG1, PML, PNKD, POLA2, POLR2A, PPARD, PPARG, PPL, PPM1J, PRICKLE1, PRKCE, PRKG1, PRLR, PRTFDC1, PSKH1, PSMD2, PTCH1, PTK2, PTP4A2, PTPN1, PTPRU, PUM2, PXMP4, PYGO1, QSOX2, RAB22A, RAB34, RALGPS1, RAPGEF6, RARB, RBL2, RECQL5, RERE, REST, RIC8B, RIN3, RNF144B, RREB1, RRP15, RSPO3, RUNX1, RYR1, SBF2, SCAPER, SCMH1, SCUBE1, SDCCAG8, SEC16A, SEC23IP, SEPTIN14, SERPINA1, SFRP1, SH3GL1, SHOX2, SKI, SKP2, SLC16A9, SLC1A5, SLC20A2, SLC22A3, SLC26A8, SLC27A6, SLC38A1, SLC38A2, SLC39A5, SLC43A2, SLC44A2, SLC4A1, SLC7A1, SLIT3, SMAD3, SMAD6, SMOC1, SMOX, SNRPC, SNU13, SNX11, SNX13, SORT1, SOX5, SPAAR, SPATA17, SPC24, SPG7, SPRED2, SSH2, STC2, STRN, SUPT3H, SYNE1, SYT17, TANC2, TASOR, TBCA, TBL2, TBX3, TEAD3, TECPR2, TESC, TET1, TET2, TGFB2, TGFBR3, THRB, TIAM2, TLCD3B, TLE1, TLK2, TLN2, TNNT3, TP53, TRIOBP, TRIP11, TRPS1, TSPAN9, TSR1, TULP4, UBE2I, UBR1, UHRF1, USP10, USP53, USP7, UVSSA, VAMP5, VCAN, VGLL4, VMP1, VSIG10L2, WASHC3, WNT7B, WSCD2, WWC2, WWP2, XKR7, XPO4, ZBTB2, ZBTB38, ZBTB4, ZFAT, ZFHX4, ZHX2, ZNF420, ZNF438, ZNF548, ZNF608, ZNF628, ZNF800
Column: 41467_2026_77766_MOESM3_ESM.xlsx-SD7-Unnamed_9

Genes (13): ACTN3, ACTRT2, EBPL, EXOG, EYA4, GCKR, HLA-DRB5, MRC1, MSTN, NFATC1, NSMF, SH2B3, USP53
Column: 41467_2026_77766_MOESM3_ESM.xlsx-SD11-Unnamed_7

Genes (20): BAG6, CACNA1S, CASQ1, CCDC92, CPS1, DDHD2, HMGA1, HOXC6, MSTN, MTMR11, MYPN, PAM, PITX1, PJA1, PLXND1, PPARG, RIN3, SPEG, SYN2, VCAN
Column: 41467_2026_77766_MOESM6_ESM.xlsx-Figure_3-Unnamed_7

Genes (19): BAG6, CACNA1S, CASQ1, CCDC92, CPS1, HMGA1, HOXC6, MSTN, MTMR11, MYPN, PAM, PITX1, PJA1, PLXND1, PPARG, RIN3, SLC44A4, SYN2, VCAN
Column: 41467_2026_77766_MOESM6_ESM.xlsx-Figure_3-Unnamed_8

Genes (16): CDK8, CENPW, EBPL, HSPA1B, IQCN, IRS1, MYPN, PITX1, PLXND1, PPARG, PTCH1, RSPO3, TP53, TRPS1, VCAN, WNT6
Column: 41467_2026_77766_MOESM6_ESM.xlsx-Figure_3-Unnamed_9

Paper: PMC13788186
